Paper: PMC5001615
Source: Rummagene, which extracts columns of genes from supplementary tables. Genes are given as human symbols even where the study used another organism, and not in the table's order.

Column: supp_gkw591_nar-03273-a-2015-File003.docx-0-Official_gene_symbol
Caption: SUPPLEMENTARY DATA
Genes (184): ATG101 CDK2AP2 MANF UBE2N CYCS GEMIN6 EMC8 PNP LIG3 BLOC1S2 ANKRD40 PDCD1 BMS1 NOP9 POLR1A DONSON CHCHD1 POLR2K SESN2 SLC16A13 TGDS ERAL1 AARS1 TPM4 GNPNAT1 RAB8A PSMD13 CFAP20 ZC3H8 HNRNPC MANBAL MRPL27 G3BP1 ILF2 PSMA2 DPH3 POMP SEC11C BCL2L11 NIPA2 ACTR3 FIGNL1 CYP51A1 THUMPD3 ICOS FH ETF1 EMG1 CPSF2 KBTBD8 RUVBL1 NUDT15 SLC35B1 VCP CCT8 MPHOSPH10 TPRKB CANX PSMB1 MAGOHB DHX15 TOMM5 RHEB EIF2S1 JAGN1 PSMD8 CCDC47 YWHAG ACTL6A MT2A LSM1 NOAZFP FASN RPL26L1 BZW1 HIF1A MRPL2 MAP2K3 KARS1 NFKBIE TMEM126A TXNL4A FUBP1 RCC2 TM2D3 PHLDA1 U2AF1 SEC61G AFG3L2 PDE12 ATP6V1B2 NAA20 SNX11 ZPR1 CINP LAMTOR5 COQ2 NDUFAF1 PSMB6 CCT2 CLTA RELT NCBP2 HSBP1 TRIAP1 TXNDC9 MALSU1 CALR KGD4 SNRPG PMAIP1 TM9SF1 MRPS10 TEX30 TSLIG3B NIF3L1 OSGIN2 CCDC43 EIF5A EIF4A3 MPHOSPH6 NUDT21 ERH GUF1 COPS3 CD200 GART COX17 SLIRP RAD23B PHF5A BAG2 TRNT1 SERTAD1 TUBA1B UQCRQ SNRNP40 THAP1 GPATCH11 MRPL46 SSBP1 ISG20L2 DDX1 NOL7 TARS2 CLTC EXOSC3 NDUFAB1 ZNF267 ATOX1 SCO1 TMEM33 CCDC127 STIP1 NUP153 EIF2S2 MRPL37 PAIP1 CCT4 FADD MTRES1 SLC25A44 PRKAG1 TIMM17A COA6 MED8 HSP90AB1 TFAM HIGD1A PFKM RBPJ CASP3 GRPEL1 CETN3 EEF1AKMT1 SLBP PLEKHO2 TBL2 PSMD7 CAND1 MRPL32 UTP25 METTL21A TRMT10C

Column: supp_gkw591_nar-03273-a-2015-File003.docx-2-Gene_name
Caption: SUPPLEMENTARY DATA
Genes (12): NFKBIE PSMB6 TRIAP1 PSMA2 CASP3 PSMB7 COPS3 ACTL6A PSMD8 YWHAG PSMD7 PSMD13
